Paper: PMC2858751
Source: Rummagene, which extracts columns of genes from supplementary tables. Genes are given as human symbols even where the study used another organism, and not in the table's order.

Column: 1471-2164-11-205-S7.XLS-Sheet1-Symbol
Caption: arrays was used in a manner analogous to the murine tissue set. RefSeq contains 312**7**  Additional file 7Table S3: Sequences of PCR primers used for validation experiment  Click here for file
Genes (553): A1CF ABCB1 ABCF3 ABCG1 ACOT9 ACSL3 ACSS3 ADAM10 ADAM12 ADAM17 ADAM23 ADAMTS2 ADCY5 ADD2 ADGRF1 ADI1 ADNP ADPRHL1 AFG3L2 AFM AGAP2 AGR2 AGTPBP1 ALDH6A1 ALOX15B AMD1 ANGPTL3 ANK3 ANKRD29 APOOL AR ARID3A ARMC8 ARMH4 ARRB1 ART1 ART4 ASB16 ASPNAT ASXL2 ATAD1 ATG12 B4GALNT3 BAIAP2L1 BARD1 BHMT2 BICC1 BICD1 BIRC3 BMPR1A BRAF BRSK2 BSND C12orf42 C1GALT1 C20orf141 C7 CACNA1D CACNG2 CADM2 CARD11 CASP4 CCBE1 CCDC198 CCL28 CCNI CCNT2 CD82 CD84 CDC37L1 CDC42EP3 CDH11 CDH19 CDH4 CDH8 CDK13 CEBPD CERS6 CFLAR CHRM3 CLCN3 CLMP CLN5 CLOCK CLSTN2 CNIH1 CNTN1 CNTNAP5 COA7 COL14A1 COL27A1 COLEC12 COMMD2 CREBRF CREG2 CTDSPL2 CTH CTSL CUEDC1 CWC25 CXXC5 CXorf38 CYRIA CYSLTR1 DCLRE1C DDHD1 DENND11 DENND2C DENND2D DEPTOR DES DFFA DGKI DHODH DHX33 DHX8 DKK1 DLGAP3 DLK1 DNAJB14 DNAJC10 DNAJC5 DRICH1 DUSP16 DUSP4 DYRK2 EDIL3 EGFR EGLN1 EHD3 EIF1 EIF3A ELAPOR1 EMC3 EMCN EMP1 ENPP5 EPOR EPSTI1 ERO1A ERO1B ESRRB EXT1 F11 FAM114A1 FAM171B FAM20A FAR2 FBXO32 FCN1 FCN2 FGF12 FGF18 FGFR1OP2 FIGN FILIP1 FKBP14 FLT1 FLVCR1 FOSL2 FOXP1 FPR1 FRMD5 FSD1L FST FSTL1 FXR1 FYN FZD3 GABRA2 GABRB1 GALNT10 GALNT15 GAREM1 GARIN1A GAS2L3 GCLM GFOD1 GIPC2 GLUL GNA11 GOLIM4 GP2 GPLD1 GPR37L1 GPRC5B GPRC5C GPSM2 GSR GTF3C3 GXYLT2 H2BC5 HAL HECW1 HECW2 HELLS HFE HIP1 HLA-DQA1 HMCES HNF4A HNRNPA0 HNRNPD HOMER2 HOXB5 HOXD11 HOXD4 HPCAL4 HSDL2 HSPA4L HSPD1 HSPH1 HTR2A ICOSLG ID4 IDE IDH2 IFNAR2 IGSF10 IHO1 IL17RA IL6R IL7R INSYN1 ITFG1 ITGA4 ITGA8 ITGB5 ITPRIP IVD JAM2 JPH2 KCNA1 KCNJ5 KCNJ6 KCNJ9 KCNK3 KCNK5 KCNMB4 KCNN3 KCTD16 KDM5B KHDRBS3 KIAA1958 KIF1C KIF2A KIF5A KLF6 KLF7 KLHDC8A KLHL5 KLHL8 KMT2A KMT5B KNG1 KNL1 KRTAP4-5 LARP1B LCOR LDLRAD3 LGR5 LPAR3 LRCH4 LRP8 LRRC7 LSAMP LUM MAGI1 MAN1A1 MAN1C1 MAN2A1 MAP3K7 MAP7 MAPK14 MATR3 MBNL3 MBOAT2 MCTP1 MCTP2 MDH2 MED28 METTL14 MFHAS1 MIGA1 MLXIP MMP16 MMUT MOB1A MPHOSPH8 MPPED1 MTARC2 MYL10 MYO9A NAA40 NCBP3 NCDN NCKAP1L NCOR1 NDNF NDUFS1 NFATC2IP NFIC NIPA2 NLN NNT NOVA2 NPL NQO2 NR2F1 NRG2 NUCB2 NUDT3 NUDT5 OARD1 ONECUT1 OPCML OSBPL10 OSBPL6 OSMR P2RX7 P2RY1 P2RY10 P2RY12 P4HA2 PAH PARVA PAWR PAX9 PCDH17 PCNX2 PCSK5 PDP2 PDPR PECAM1 PEX11A PEX5L PGAP4 PGBD5 PHLDA3 PIAS1 PIAS4 PIK3CG PIWIL2 PKHD1L1 PKIA PLAAT5 PLEKHS1 PLN PLPP3 PLXNC1 POLR3E PON1 POU2F2 PPFIA2 PPP1R3A PPP1R3C PPTC7 PRKAR1B PROX1 PRRG4 PRSS12 PSD4 PTAFR PTH1R QPRT QTMAN RAB11A RAB21 RAB23 RAB27A RAB2A RAB3B RALGPS2 RASGRF2 RASSF6 RBPJ RCAN3 RCSD1 RHBDD1 RIF1 RNF115 RNF149 RNF170 RNF213 RORB RPL13 RRAGC RRAGD RSF1 RUNX1T1 RXFP1 SALL3 SAMD4B SAR1B SATB1 SCARA5 SCCPDH SCN7A SCN8A SCUBE3 SEC14L4 SEL1L SELPLG SERINC1 SERPINB1 SFMBT1 SFPQ SFXN1 SFXN2 SGK2 SH3RF2 SHE SIM2 SIPA1L1 SIX3 SLC13A2 SLC15A2 SLC16A7 SLC18A2 SLC24A2 SLC25A15 SLC25A37 SLC25A4 SLC2A2 SLC2A9 SLC30A4 SLC33A1 SLC35A3 SLC38A7 SLC41A2 SLC43A2 SLFN5 SLIT2 SLIT3 SLITRK4 SLMAP SMAD9 SMARCA5 SMIM14 SNAPC3 SNCA SNORC SNX33 SOAT1 SPATA13 SPINT1 SPPL2A SPRING1 SPTLC2 SRD5A2 SRD5A3 SREBF1 SREBF2 SRSF11 ST6GALNAC5 ST8SIA5 STAG1 STIM2 STMN2 STMN4 STOX2 STX3 STX4 STXBP6 SUPT3H SYNJ2 SYT17 SYT7 TBC1D16 TBC1D24 TCF12 TCF21 TCF7L2 TDRD5 TEAD4 TECPR1 TEP1 TET1 TFDP2 TIFA TIMP4 TLR1 TM4SF18 TMED3 TMED5 TMEM131L TMEM132B TMEM252 TMEM38B TMEM65 TMEM8B TMOD3 TMPO TMTC2 TMX4 TNFAIP8 TNFRSF10A TNFRSF11A TNFSF13B TNFSF15 TNIK TPPP2 TPST2 TRAPPC9 TRIM38 TRIM44 TRIM52 TRIM58 TRIO TRPM3 TSHZ2 TSLIG3B TSPAN18 TSPAN5 TTLL7 UBXN10 UEVLD UGCG UGGT1 UHMK1 UNC5B USP3 VAPB VIL1 VPS13A WFIKKN1 WIPF2 WNK3 WNT3 WWC1 YIPF2 ZBED3 ZBTB16 ZBTB20 ZBTB46 ZCCHC2 ZDHHC2 ZDHHC9 ZEB2 ZFX ZKSCAN1 ZMYM2 ZNF136 ZNF281 ZNF410 ZNF462 ZNF474 ZNF536 ZNF641 ZNF667 ZNF689 ZNF827 ZZZ3

Column: 1471-2164-11-205-S7.XLS-Sheet1-Annotated_by_NetAffx_symbol
Caption: arrays was used in a manner analogous to the murine tissue set. RefSeq contains 312**7**  Additional file 7Table S3: Sequences of PCR primers used for validation experiment  Click here for file
Genes (292): ABCB1 ABHD18 ACSL3 ACSS3 ADAM17 ADAM23 ADGRF1 ADH1B ADNP AFG3L2 AGR2 AGTPBP1 AMACR AMER2 ANGPTL3 APOOL ARMC8 ART1 ASXL2 ATL2 B4GALNT3 BBIP1 BRSK2 C11orf21 C12orf42 C20orf141 C2orf72 CACNA1D CCNT2 CDC37L1 CDH11 CDH4 CEBPD CERS6 CHRM3 CLCN3 CNTN1 COA7 CREBRF CUEDC1 CWC25 CXXC5 CYRIA CYSLTR1 DDHD1 DENND11 DENND2C DHX8 DLGAP3 DNAJC10 DNAJC5 DUSP16 DYRK2 EDIL3 EGLN1 EIF1 EIF3A ELAPOR1 ELAVL4 ELOVL6 EMCN EMP1 ENPP5 EPHA10 EPOR EPSTI1 ERO1B ESRRB EXT1 FAM114A1 FAM171B FAM20A FAR2 FCN2 FGF18 FGFR1OP2 FIGN FILIP1 FKBP14 FNIP2 FOSL2 FPR1 FRMD3 FRMD5 FSD1L FST FYN GALNT10 GALNT15 GAS2L3 GIMAP1 GIPC2 GLUL GNA11 GP2 GPRC5B GPRC5C GSR GTF3C3 HFE HIP1 HLA-DQA1 HMCES HNRNPA0 HNRNPR HOXD4 HPCAL4 HSDL2 ICOSLG ID4 IDE IDH2 IGSF10 IL6R IL7R ITGB5 IVD JAM2 KHDRBS3 KIF2A KIF5A KLF6 KLHDC8A KLHL23 KLHL8 KMT2A KMT5B KNL1 LGR5 LPAR1 LRCH4 MAGI1 MAN1A1 MAN1C1 MAN2A1 MAP3K7 MAPRE2 MATR3 MBOAT2 MDH2 MED28 MFHAS1 MIGA1 MLXIP MMP16 MMUT MOB1A MPHOSPH8 MPPED1 MTARC2 NAA40 NCDN NCOR1 NFIC NLN NNT NPL NR2F1 NUCB2 OARD1 P2RY12 PAH PAK1 PARVA PAWR PCDH17 PCSK5 PDPR PEX11A PGAP4 PIAS1 PKIA PLAAT5 PLCL1 PLEKHS1 PLN PLXNC1 PNISR POLR3E PON1 PPFIA2 PPP1R3A PPTC7 PRKG1 PROX1 PRRG4 QPRT QTMAN RAB21 RAB2A RAPGEF6 RASGRF2 RBPJ RCAN3 RHBDD1 RIF1 RNF170 RNF213 RORB RPL13 RRAGC RSF1 RXFP1 SAMD4B SAR1B SCARA5 SCUBE3 SEC22B SEL1L SFPQ SFXN1 SGK2 SH3RF2 SHE SIPA1L1 SLC13A2 SLC18A2 SLC25A15 SLC25A37 SLC33A1 SLC35A3 SLC41A2 SLMAP SMAD9 SMARCA5 SNAPC3 SNORC SPATA13 SPINT1 SPTLC2 SRD5A2 SREBF1 SREBF2 SRSF11 ST6GALNAC5 STAG1 STIM2 STMN2 STOX2 STX4 STXBP6 SYNJ2 SYT17 TAF1D TBC1D16 TBC1D24 TCF7L2 TEP1 TFDP2 THSD7A TM4SF18 TMED5 TMEM131L TMEM38B TMOD3 TMPO TMTC2 TMX4 TNFRSF11A TNFSF13B TNIK TPPP2 TRIM44 TRIM52 TRIO TSLIG3B TSPAN18 TSPAN5 TXNDC2 UBXN10 UGCG UGGT1 UGT8 UNC5B USP3 VIL1 WIPF2 WNT3 YIPF2 ZBTB20 ZBTB46 ZFX ZKSCAN1 ZMYM2 ZNF281 ZNF410 ZNF462 ZNF641 ZNF667 ZNF689 ZNF827 ZZZ3
